Source: Rummagene, which extracts columns of genes from supplementary tables. Genes are given as human symbols even where the study used another organism, and not in the table's order.

Genes (18): PDE4A HTR3A HTR6 APH1B BACE1 GSK3B CHRNA7 PDE4B PSENEN MAOB HTR1A ACHE HRH3 SIGMAR1 BCHE APP CHRM1 HTR4
Column: fphar-08-00539.nxml--Gene_name
Caption: statistic results of 5-fold cross validation and test set validation were listed in Table **2**  The statistic results of these predictive models (5-fold cross validation and test set validation)HTR1AHRH3HTR6ACHESIGMAR1CHRM1GSK3BBCHEBACE1MAOBCHRNA7PDE4BPDE4AHTR4HTR3AAPH1BAPPPSENEN

Paper: PMC5574911
